Paper: PMC6393649
Source: Rummagene, which extracts columns of genes from supplementary tables. Genes are given as human symbols even where the study used another organism, and not in the table's order.

Column: MGG3-7-na.nxml--Gene
Caption: two patients were detected to be heterozygous for mutations in the GBA gene (Table **4**)  Overview of the mutations detected in the 150 patients in whom a lysosomal storage disease was suspectedCLN3CLN6CTNSGAAGBAGLB1GNPTABGNPTGHEXBIDSIDUALIPAMAN2B1MFSD8NPC1NPC2SGSH
Genes (17): GLB1, CTNS, GNPTG, GNPTAB, CLN3, NPC2, LIPA, MFSD8, GAA, MAN2B1, HEXB, NPC1, SGSH, CLN6, GBA1, IDUA, IDS
